Paper: PMC11345598
Gene lists read by software from the paper's tables and supplementary files (Rummagene). Names were converted to human gene symbols, whatever the organism studied; row order is not kept.

Column: mmc3.xlsx-RNA_sequencing_of_ov_vs_h4-gene_name
Genes (196): ABCA1 ACAT2 ACTG2 ADAMTS15 AIF1L AKR1B1 ANGPTL4 ANKRD37 APLN APOL1 ARRDC3 ASS1 ATF3 AVPI1 BCL3 BHLHE40 BIRC3 C4B CA13 CA9 CCL2 CCL28 CCN2 CCN4 CCNF CD14 CD82 CEBPD CFH CHRNA5 CLEC2B CLIC3 COL11A1 COL16A1 COL3A1 COL5A1 COLEC12 CRABP2 CSF1 CSRNP1 CTF1 CXCL1 CXCL8 DCN DDIT4 DDO DENND2A DEPP1 DHCR7 DHRS11 DHRS3 DKK1 DPP4 DUSP5 EDIL3 EFNA1 EIF5 EPB41L4B EPSTI1 ERRFI1 F3 FAM162A FBLIM1 FNDC10 G0S2 GADD45B GBP1 GBP2 GBP4 GCNT2 GNAZ GPCPD1 H1-1 HES1 HMGCR HMGCS1 HNMT HS3ST3A1 HS3ST3B1 HSD17B7 ID1 ID3 IDI1 IER3 IFI6 IFIH1 IFIT2 IFIT3 INHBB INSIG1 IRAK3 ISG15 JUN JUNB KCNE4 KCTD12 KIAA1549L KLF4 KLF9 KRT34 KRT8 KRT80 LDLR LGALS3 LIF LIMCH1 LMOD1 LRIG1 LSS LUM MAP2 MFSD2A MOCOS MSC MSMO1 MT1E MT1X MVD MX1 NDRG1 NFIL3 NID2 NNMT NPAS1 NPPB NRGN NRP2 OAS2 OASL ODC1 OLFML2A OLFML3 OLR1 PARP14 PCSK9 PDE4D PDLIM4 PELI2 PIK3IP1 PKNOX2 PLAAT4 PLAU PLPP3 PMAIP1 PPP1R3C PRUNE2 RELB RIPOR3 RNF144B S100A3 SAMD9L SCD SEMA3B SESN2 SH3TC1 SIK1 SLC12A8 SLC2A13 SLC2A3 SLC2A6 SLC39A8 SLC41A2 SMIM3 SOCS3 SOD2 SORCS2 SPINT4 ST6GALNAC5 STARD4 STC1 SVEP1 TENM2 TENT5B TFRC TGFB2 TIMP3 TIMP4 TLNRD1 TMEM255A TMEM45A TMEM47 TNC TNFAIP2 TNFAIP3 TRANK1 TRIB2 TSC22D3 USP18 VCAN VEGFA VSIR XBP1 YPEL4 ZFP36 ZNF771 ZSWIM3
